Paper: PMC12644728 (part 5 of 5)
Source: Rummagene, which extracts columns of genes from supplementary tables. Genes are given as human symbols even where the study used another organism, and not in the table's order.

Column: 41598_2025_25463_MOESM5_ESM.xlsx-Table_S5_PanImmune_GeneSet-Unnamed_290
Genes (10): APOBEC3B CSRP1 F2RL1 HPCA JAG2 LCP1 MLN NF1 TNFRSF13C TSHR

Column: 41598_2025_25463_MOESM5_ESM.xlsx-Table_S5_PanImmune_GeneSet-Unnamed_291
Genes (10): ANXA4 LAT2 LGALS2 MAPK14 MSR1 MSTN NFATC3 SH3BGRL3 TNFRSF14 TUBB3

Column: 41598_2025_25463_MOESM5_ESM.xlsx-Table_S5_PanImmune_GeneSet-Unnamed_292
Genes (10): AMFR JUN KCNJ10 LAPTM5 NAMPT NFKBIA NFKBIZ TNFRSF17 TPPP2 VDR

Column: 41598_2025_25463_MOESM5_ESM.xlsx-Table_S5_PanImmune_GeneSet-Unnamed_293
Genes (10): ALOX5 H3-3A ITGAV KITLG LAP3 LMBR1 NDP NFKBIE TNFRSF18 VIPR1

Column: 41598_2025_25463_MOESM5_ESM.xlsx-Table_S5_PanImmune_GeneSet-Unnamed_294
Genes (10): AIM2 IRF5 KL LAIR1 MAPK1 NENF NKG7 SRC TNFRSF19 VIPR2

Column: 41598_2025_25463_MOESM5_ESM.xlsx-Table_S5_PanImmune_GeneSet-Unnamed_295
Genes (11): AFF3 CCR6 CD22 LACRT LACTB MAD2L1BP MPO NGF NPAT TNFRSF1A XCR1

Column: 41598_2025_25463_MOESM5_ESM.xlsx-Table_S5_PanImmune_GeneSet-Unnamed_296
Genes (10): ADK DNAJC5B ELAVL1 IL12B KYNU LECT2 NMB OAZ1 SLC25A39 TNFRSF1B

Column: 41598_2025_25463_MOESM5_ESM.xlsx-Table_S5_PanImmune_GeneSet-Unnamed_297
Genes (10): ADCYAP1 FCMR KRR1 LEFTY1 NODAL OPHN1 ROBO3 TLR8 TNFRSF21 TSPAN5

Column: 41598_2025_25463_MOESM5_ESM.xlsx-Table_S5_PanImmune_GeneSet-Unnamed_298
Genes (9): ADAM28 BLK CBX4 GNLY KIF21B LEFTY2 P2RX5 SP1 TNFRSF25

Column: 41598_2025_25463_MOESM5_ESM.xlsx-Table_S5_PanImmune_GeneSet-Unnamed_299
Genes (11): ADAM19 CD81 FARSB FLT3 LEP NPFF P2RX7 RESF1 SOD1 TMCC1 TNFRSF4

Column: 41598_2025_25463_MOESM5_ESM.xlsx-Table_S5_PanImmune_GeneSet-Unnamed_300
Genes (10): ACTA2 DENND11 EIF2AK2 LHB MMP9 NPPA PARN PDF TNFAIP8 TNFRSF6B

Column: 41598_2025_25463_MOESM5_ESM.xlsx-Table_S5_PanImmune_GeneSet-Unnamed_301
Genes (10): ABCA1 ADGRA2 APOM DLL4 LIF NPPB PAX1 RGP1 TNFRSF8 TTR

Column: 41598_2025_25463_MOESM5_ESM.xlsx-Table_S5_PanImmune_GeneSet-Unnamed_302
Genes (11): CACYBP CELF2 ECD GRAMD1C H2AZ2 ITGAD KIAA0040 LRSAM1 NPPC PAX5 TNFRSF9

Column: 41598_2025_25463_MOESM5_ESM.xlsx-Table_S5_PanImmune_GeneSet-Unnamed_303
Genes (11): JPT2 JSRP1 KCNMB1 KRT8 LTA NOD1 NPY PFKFB4 SLC11A1 TRHR UBR5

Column: 41598_2025_25463_MOESM5_ESM.xlsx-Table_S5_PanImmune_GeneSet-Unnamed_304
Genes (10): DMBT1 DNAJC10 HNRNPA2B1 KANSL1L LTB MAPK8 NPRL3 NRG1 PGM3 TSHR

Column: 41598_2025_25463_MOESM5_ESM.xlsx-Table_S5_PanImmune_GeneSet-Unnamed_305
Genes (10): ABCB1 HNRNPR JDP2 LTBP1 MAPK3 NRG2 RFX1 STING1 TBC1D10C TUBB3

Column: 41598_2025_25463_MOESM5_ESM.xlsx-Table_S5_PanImmune_GeneSet-Unnamed_306
Genes (11): BST2 CCDC25 ITGB8 KRR1 LTBP2 MCTP2 NRG3 NUGGC PHKA1 SKIC2 VDR

Column: 41598_2025_25463_MOESM5_ESM.xlsx-Table_S5_PanImmune_GeneSet-Unnamed_307
Genes (11): BPHL CCL18 EIF2AK1 ITGB2 LTBP3 NRG4 SEMG2 SERPINB9 SRGN TCTN1 VIPR1

Column: 41598_2025_25463_MOESM5_ESM.xlsx-Table_S5_PanImmune_GeneSet-Unnamed_308
Genes (11): ITGAX LTA LTBP4 MS4A1 NOP16 NRTN PIM1 PLA2G2A RAP1GAP2 TIMM21 VIPR2

Column: 41598_2025_25463_MOESM5_ESM.xlsx-Table_S5_PanImmune_GeneSet-Unnamed_309
Genes (10): DES FAM216A GRN HLA-DQB1 ITGAM MDK NTF3 PIK3CD SUMF1 XCR1

Column: 41598_2025_25463_MOESM5_ESM.xlsx-Table_S5_PanImmune_GeneSet-Unnamed_310
Genes (8): AIMP2 CCL19 DCK EPB42 ITGA6 MIA NTF4 PIP4K2A

Column: 41598_2025_25463_MOESM5_ESM.xlsx-Table_S5_PanImmune_GeneSet-Unnamed_311
Genes (9): CD82 DAXX ITGA4 LINGO2 MIF NLRP6 NTS PDGFRA PKP2

Column: 41598_2025_25463_MOESM5_ESM.xlsx-Table_S5_PanImmune_GeneSet-Unnamed_312
Genes (8): ERLIN1 GNAI1 IRF2 LECT2 MLN NUDT6 PLCG2 TNFRSF10A

Column: 41598_2025_25463_MOESM5_ESM.xlsx-Table_S5_PanImmune_GeneSet-Unnamed_313
Genes (8): CTSS EMC1 IQGAP2 MSTN OGN PLEK TNFRSF10B WNT5A

Column: 41598_2025_25463_MOESM5_ESM.xlsx-Table_S5_PanImmune_GeneSet-Unnamed_314
Genes (9): CADM3 EED FURIN IQGAP1 MAP1A NAMPT NUP93 OSGIN1 PLOD2

Column: 41598_2025_25463_MOESM5_ESM.xlsx-Table_S5_PanImmune_GeneSet-Unnamed_315
Genes (9): ADAR CCL4 IL7R INHBB KHNYN KLRC4-KLRK1 NDP OSM PLSCR1

Column: 41598_2025_25463_MOESM5_ESM.xlsx-Table_S5_PanImmune_GeneSet-Unnamed_316
Genes (9): CLEC4C IL2RG LIMS1 NENF OSTN PNOC SERPINB7 TRANK1 TYK2

Column: 41598_2025_25463_MOESM5_ESM.xlsx-Table_S5_PanImmune_GeneSet-Unnamed_317
Genes (9): IL23A KIR3DL2 LALBA NGF NOS2 OXT PNLIPRP1 PRUNE2 WT1

Column: 41598_2025_25463_MOESM5_ESM.xlsx-Table_S5_PanImmune_GeneSet-Unnamed_318
Genes (8): ANKRD12 APOBEC3H IL18 LILRA2 NMB PDGFA POU2AF1 TRAF3

Column: 41598_2025_25463_MOESM5_ESM.xlsx-Table_S5_PanImmune_GeneSet-Unnamed_319
Genes (9): CD8B IL13RA1 NODAL PDGFB POU2F1 PRSS50 TMPRSS6 TPT1 VASH1

Column: 41598_2025_25463_MOESM5_ESM.xlsx-Table_S5_PanImmune_GeneSet-Unnamed_320
Genes (8): ESYT2 IL10RA MOB3A OR52N4 PDGFC PPIC SPINK5 TPM2

Column: 41598_2025_25463_MOESM5_ESM.xlsx-Table_S5_PanImmune_GeneSet-Unnamed_321
Genes (9): IKZF1 MARCO NEO1 NPFF OR56B1 PARP14 PDGFD PPP1CB RWDD3

Column: 41598_2025_25463_MOESM5_ESM.xlsx-Table_S5_PanImmune_GeneSet-Unnamed_322
Genes (9): AHNAK BECN1 IFNGR1 NPPA NYNRIN PDGFRA PPP3CC TSHR ZDHHC18

Column: 41598_2025_25463_MOESM5_ESM.xlsx-Table_S5_PanImmune_GeneSet-Unnamed_323
Genes (9): AMPD1 IFIT1 NCEH1 NPPB PDGFRB PPP1R3D PRCP TLR1 TNFSF11

Column: 41598_2025_25463_MOESM5_ESM.xlsx-Table_S5_PanImmune_GeneSet-Unnamed_324
Genes (9): CALCOCO1 CCL8 CETN3 IFI30 KNG1 NPPC PDGFRL PRF1 TK2

Column: 41598_2025_25463_MOESM5_ESM.xlsx-Table_S5_PanImmune_GeneSet-Unnamed_325
Genes (9): CSK IFI16 KCNJ2 LILRA4 NPY PDYN PRDX2 PRKCB RNF213

Column: 41598_2025_25463_MOESM5_ESM.xlsx-Table_S5_PanImmune_GeneSet-Unnamed_326
Genes (9): ID2 KLRK1 MX2 NRG1 PENK PPM1F PRKCQ SH3BP5L TRABD2A

Column: 41598_2025_25463_MOESM5_ESM.xlsx-Table_S5_PanImmune_GeneSet-Unnamed_327
Genes (8): FAM171B FGF2 ICAM1 KCNH2 MAPK6 NR1H4 NRG2 PF4

Column: 41598_2025_25463_MOESM5_ESM.xlsx-Table_S5_PanImmune_GeneSet-Unnamed_328
Genes (8): ANKRD29 FGA ICA1 JUND MAPK9 NRG3 PF4V1 RNPEP

Column: 41598_2025_25463_MOESM5_ESM.xlsx-Table_S5_PanImmune_GeneSet-Unnamed_329
Genes (9): CCL23 HTR2B JAK1 MCTS1 MNDA NRG4 PGF PSAP TCF7L2

Column: 41598_2025_25463_MOESM5_ESM.xlsx-Table_S5_PanImmune_GeneSet-Unnamed_330
Genes (9): CR2 CREB1 F2RL1 HSPBAP1 MYADM NRTN PLAU PSMB8 WDR77

Column: 41598_2025_25463_MOESM5_ESM.xlsx-Table_S5_PanImmune_GeneSet-Unnamed_331
Genes (8): CLDN4 CLEC17A HSD17B11 NTF3 PCSK1 PMCH PSMB9 TKFC

Column: 41598_2025_25463_MOESM5_ESM.xlsx-Table_S5_PanImmune_GeneSet-Unnamed_332
Genes (9): APOO CCL28 FCER2 HRCT1 MSR1 NTF4 PNOC PSMB10 TFE3

Column: 41598_2025_25463_MOESM5_ESM.xlsx-Table_S5_PanImmune_GeneSet-Unnamed_333
Genes (9): ERRFI1 HPGDS NFKBIZ NTS PAX5 POMC PTAFR RAD50 RNASE3

Column: 41598_2025_25463_MOESM5_ESM.xlsx-Table_S5_PanImmune_GeneSet-Unnamed_334
Genes (9): ARID5B FPR2 HPCAL1 IRF7 LMBR1 MEGF9 NUDT6 PPBP PTGDS

Column: 41598_2025_25463_MOESM5_ESM.xlsx-Table_S5_PanImmune_GeneSet-Unnamed_335
Genes (9): EPPIN HLA-DRB4 IREB2 NUDT15 OGN OLR1 PGAM1 PPY PTGER4

Column: 41598_2025_25463_MOESM5_ESM.xlsx-Table_S5_PanImmune_GeneSet-Unnamed_336
Genes (9): CHI3L2 GPX1 HLA-DRB1 ILK ISCU OSGIN1 PRL PTPN1 SRC

Column: 41598_2025_25463_MOESM5_ESM.xlsx-Table_S5_PanImmune_GeneSet-Unnamed_337
Genes (9): HLA-DQB1 IL18 MPO NHP2 OSM PRLH PTGDS PTPN6 TLR1

Column: 41598_2025_25463_MOESM5_ESM.xlsx-Table_S5_PanImmune_GeneSet-Unnamed_338
Genes (9): ANKRD55 ELAVL1 HLA-DQA1 IL17A NUP58 OSTN PROK1 PTPN7 XPO6

Column: 41598_2025_25463_MOESM5_ESM.xlsx-Table_S5_PanImmune_GeneSet-Unnamed_339
Genes (8): CRB2 EXOSC8 HLA-DOA LTB4R OXT PROK2 PTPN12 ROBO3

Column: 41598_2025_25463_MOESM5_ESM.xlsx-Table_S5_PanImmune_GeneSet-Unnamed_340
Genes (8): APOBEC3A HLA-DMA NATD1 NUPR1 PSPN PTPRC SP1 TCL1A

Column: 41598_2025_25463_MOESM5_ESM.xlsx-Table_S5_PanImmune_GeneSet-Unnamed_341
Genes (9): GP1BA HK2 MASP2 MRNIP PDGFA PTH PTPRCAP SESN1 SOD1

Column: 41598_2025_25463_MOESM5_ESM.xlsx-Table_S5_PanImmune_GeneSet-Unnamed_342
Genes (9): FADS6 HIF1A NUP85 PDF PDGFB PTH2 PTPRF TMEM121B TRIM27

Column: 41598_2025_25463_MOESM5_ESM.xlsx-Table_S5_PanImmune_GeneSet-Unnamed_343
Genes (9): ABCD4 CPQ DLL4 GSDME HHEX KRT86 PDGFC PTHLH RELA

Column: 41598_2025_25463_MOESM5_ESM.xlsx-Table_S5_PanImmune_GeneSet-Unnamed_344
Genes (9): ACCS ADGRE2 ECD HDGFL3 IL7R NIBAN3 PDGFD PTN PYCR1

Column: 41598_2025_25463_MOESM5_ESM.xlsx-Table_S5_PanImmune_GeneSet-Unnamed_345
Genes (8): CCL4L2 IL1A KDM5B LOC102724813 PDGFRA PYGB PYY SLC11A1

Column: 41598_2025_25463_MOESM5_ESM.xlsx-Table_S5_PanImmune_GeneSet-Unnamed_346
Genes (8): CNR2 DMBT1 HCLS1 PDGFRB PNRC1 PTX3 QRFP RAB2A

Column: 41598_2025_25463_MOESM5_ESM.xlsx-Table_S5_PanImmune_GeneSet-Unnamed_347
Genes (8): HCK IFNAR2 MMP9 PDGFRL RAB11FIP2 RAB3IL1 RABEP1 STING1

Column: 41598_2025_25463_MOESM5_ESM.xlsx-Table_S5_PanImmune_GeneSet-Unnamed_348
Genes (9): HACD1 HTR3A PDYN RABEP2 RAC1 RPP40 SKIC2 SQOR SYTL1

Column: 41598_2025_25463_MOESM5_ESM.xlsx-Table_S5_PanImmune_GeneSet-Unnamed_349
Genes (8): APOBEC3C COL4A4 MACROH2A1 PENK RAC2 REG1A SEMG2 VTA1

Column: 41598_2025_25463_MOESM5_ESM.xlsx-Table_S5_PanImmune_GeneSet-Unnamed_350
Genes (8): CHI3L1 DDX17 H2AZ2 LTA MSMO1 PF4 PLAAT4 RETN

Column: 41598_2025_25463_MOESM5_ESM.xlsx-Table_S5_PanImmune_GeneSet-Unnamed_351
Genes (8): CCL21 DES GSDME NPTN PF4V1 PTGS2 RASA2 RETNLB

Column: 41598_2025_25463_MOESM5_ESM.xlsx-Table_S5_PanImmune_GeneSet-Unnamed_352
Genes (8): DCK EEF1A2 GSAP HTR1A PDZRN3 PGF RELB RLN1

Column: 41598_2025_25463_MOESM5_ESM.xlsx-Table_S5_PanImmune_GeneSet-Unnamed_353
Genes (8): CD40LG DAXX FSTL4 GRK3 PLAU RFX5 RLN2 SESN2

Column: 41598_2025_25463_MOESM5_ESM.xlsx-Table_S5_PanImmune_GeneSet-Unnamed_354
Genes (8): CD14 GRB2 PMCH RGS10 RLN3 TNFRSF10A TRA2B VPREB3

Column: 41598_2025_25463_MOESM5_ESM.xlsx-Table_S5_PanImmune_GeneSet-Unnamed_355
Genes (8): CD8A GPX1 PNCK PNOC RGS13 RNASE2 SRSF2 TNFRSF10B

Column: 41598_2025_25463_MOESM5_ESM.xlsx-Table_S5_PanImmune_GeneSet-Unnamed_356
Genes (8): CD4 DNASE1L3 EED GPSM3 POMC RNASE6 S100A6 SLC35E2B

Column: 41598_2025_25463_MOESM5_ESM.xlsx-Table_S5_PanImmune_GeneSet-Unnamed_357
Genes (8): CCL4 FMO2 GPR34 MASP1 PPBP RPL23A SAA1 SMC2

Column: 41598_2025_25463_MOESM5_ESM.xlsx-Table_S5_PanImmune_GeneSet-Unnamed_358
Genes (7): CHIT1 GPR137B LIMS1 PROC RPL27A SAA2 SRRM1

Column: 41598_2025_25463_MOESM5_ESM.xlsx-Table_S5_PanImmune_GeneSet-Unnamed_359
Genes (7): GPNMB LALBA MAP2K2 RPLP2 SBDS SQOR TMPRSS3

Column: 41598_2025_25463_MOESM5_ESM.xlsx-Table_S5_PanImmune_GeneSet-Unnamed_360
Genes (8): APOBEC3H GNPTAB MAP2K1 OR2L5 PLK4 PPY RPS6KA3 SCG2

Column: 41598_2025_25463_MOESM5_ESM.xlsx-Table_S5_PanImmune_GeneSet-Unnamed_361
Genes (8): COL4A3 ELOC GNA13 HRG PRL RPS28 SCGB3A1 TMPRSS6

Column: 41598_2025_25463_MOESM5_ESM.xlsx-Table_S5_PanImmune_GeneSet-Unnamed_362
Genes (8): DYNLT1 GLUL NDRG1 PRLH RTN2 SCT SLITRK6 SPINK5

Column: 41598_2025_25463_MOESM5_ESM.xlsx-Table_S5_PanImmune_GeneSet-Unnamed_363
Genes (8): GLUD1 IRF9 MARCO MSMO1 PROK1 SECTM1 SERPINA1 TIMM50

Column: 41598_2025_25463_MOESM5_ESM.xlsx-Table_S5_PanImmune_GeneSet-Unnamed_364
Genes (8): BECN1 GLRX PROK2 RSPO3 SCP2 SEMA3A TRIM22 TSC22D1

Column: 41598_2025_25463_MOESM5_ESM.xlsx-Table_S5_PanImmune_GeneSet-Unnamed_365
Genes (8): CCL2 GLIPR1 LANCL1 PSPN SEMA3B SLC12A3 TNFSF11 TUBA4A

Column: 41598_2025_25463_MOESM5_ESM.xlsx-Table_S5_PanImmune_GeneSet-Unnamed_366
Genes (8): CCL5 FDCSP GLA GLRX3 KNG1 PPP4C PTH SEMA3C

Column: 41598_2025_25463_MOESM5_ESM.xlsx-Table_S5_PanImmune_GeneSet-Unnamed_367
Genes (8): BTBD16 CCL8 CMPK1 CSK GJB2 HMOX1 PTH2 SEMA3D

Column: 41598_2025_25463_MOESM5_ESM.xlsx-Table_S5_PanImmune_GeneSet-Unnamed_368
Genes (8): CCL13 EZR GIMAP4 HMGB1 KLRK1 PDZK1IP1 PTHLH SEMA3E

Column: 41598_2025_25463_MOESM5_ESM.xlsx-Table_S5_PanImmune_GeneSet-Unnamed_369
Genes (8): CCL18 FMO1 GIMAP2 HLA-B KCNH2 PTN SEMA3F ZNF106

Column: 41598_2025_25463_MOESM5_ESM.xlsx-Table_S5_PanImmune_GeneSet-Unnamed_370
Genes (8): CCL19 GFRA3 JUND PYY RARRES1 RNASE7 SEMA3G ZBTB17

Column: 41598_2025_25463_MOESM5_ESM.xlsx-Table_S5_PanImmune_GeneSet-Unnamed_371
Genes (8): ABCC4 CCL23 GFPT2 JAK1 MARCO QRFP SEMA4A ZKSCAN1

Column: 41598_2025_25463_MOESM5_ESM.xlsx-Table_S5_PanImmune_GeneSet-Unnamed_372
Genes (7): CREB1 CXCL11 GDE1 HGF KLHDC7B RABEP1 SEMA4B

Column: 41598_2025_25463_MOESM5_ESM.xlsx-Table_S5_PanImmune_GeneSet-Unnamed_373
Genes (7): CLDN4 GCA HDAC1 MMP7 RABEP2 SEMA4C XCL1

Column: 41598_2025_25463_MOESM5_ESM.xlsx-Table_S5_PanImmune_GeneSet-Unnamed_374
Genes (7): CCL28 GATM KRT81 PLSCR1 REG1A SDC2 SEMA4D

Column: 41598_2025_25463_MOESM5_ESM.xlsx-Table_S5_PanImmune_GeneSet-Unnamed_375
Genes (7): B2M GAPT GDPD2 RETN RNASE3 SELL SEMA4F

Column: 41598_2025_25463_MOESM5_ESM.xlsx-Table_S5_PanImmune_GeneSet-Unnamed_376
Genes (6): BACH2 GAP43 LTF RETNLB SELP SEMA4G

Column: 41598_2025_25463_MOESM5_ESM.xlsx-Table_S5_PanImmune_GeneSet-Unnamed_377
Genes (7): GAB3 INA IRF7 RLN1 SELPLG SEMA5A TANK

Column: 41598_2025_25463_MOESM5_ESM.xlsx-Table_S5_PanImmune_GeneSet-Unnamed_378
Genes (7): FYB1 IREB2 PIK3CG PTPRR RLN2 SEMA5B SLA

Column: 41598_2025_25463_MOESM5_ESM.xlsx-Table_S5_PanImmune_GeneSet-Unnamed_379
Genes (7): ARRB1 FUCA1 ILK MUC16 RLN3 SEMA6A SLAMF1

Column: 41598_2025_25463_MOESM5_ESM.xlsx-Table_S5_PanImmune_GeneSet-Unnamed_380
Genes (7): FTL GREM1 IL18 RNASE2 RSAD2 SEMA6B SLC1A3

Column: 41598_2025_25463_MOESM5_ESM.xlsx-Table_S5_PanImmune_GeneSet-Unnamed_381
Genes (7): FRMD4B IL17A S100A6 SEMA6C SLC5A5 SLC7A4 STAB2

Column: 41598_2025_25463_MOESM5_ESM.xlsx-Table_S5_PanImmune_GeneSet-Unnamed_382
Genes (7): FGFR3 FRMD4A LTB4R SAA1 SEMA6D SNRPC TBK1

Column: 41598_2025_25463_MOESM5_ESM.xlsx-Table_S5_PanImmune_GeneSet-Unnamed_383
Genes (7): APOBEC3A FPR3 PDYN PLEKHS1 SAA2 SEMA7A SOD2

Column: 41598_2025_25463_MOESM5_ESM.xlsx-Table_S5_PanImmune_GeneSet-Unnamed_384
Genes (7): FPGS IGF2 MASP2 PDGFRB SBDS SLIT1 SOX4

Column: 41598_2025_25463_MOESM5_ESM.xlsx-Table_S5_PanImmune_GeneSet-Unnamed_385
Genes (7): FOXN2 FXYD2 PDCD1 SCG2 SLIT2 SP4 TRIM27

Column: 41598_2025_25463_MOESM5_ESM.xlsx-Table_S5_PanImmune_GeneSet-Unnamed_386
Genes (7): CDH8 FOXK2 PCSK2 RELA SCGB3A1 SLURP1 SPI1

Column: 41598_2025_25463_MOESM5_ESM.xlsx-Table_S5_PanImmune_GeneSet-Unnamed_387
Genes (7): FNBP1 IL7R PCSK1 SCT SHH SPIB SPP1

Column: 41598_2025_25463_MOESM5_ESM.xlsx-Table_S5_PanImmune_GeneSet-Unnamed_388
Genes (7): AIMP1 ARG2 FMNL1 IL1A L1CAM SPP1 SST

Column: 41598_2025_25463_MOESM5_ESM.xlsx-Table_S5_PanImmune_GeneSet-Unnamed_389
Genes (7): AQP9 DHRS2 FLVCR2 PTX3 SECTM1 SPRR1A STC1

Column: 41598_2025_25463_MOESM5_ESM.xlsx-Table_S5_PanImmune_GeneSet-Unnamed_390
Genes (7): FASLG FLNA IFNAR2 SEMA3A STC2 TOX3 TRIM21

Column: 41598_2025_25463_MOESM5_ESM.xlsx-Table_S5_PanImmune_GeneSet-Unnamed_391
Genes (6): APOH FLI1 GABRP SEMA3B STAT1 TAC1

Column: 41598_2025_25463_MOESM5_ESM.xlsx-Table_S5_PanImmune_GeneSet-Unnamed_392
Genes (7): BIRC5 CRIPTO FILIP1L MSLN SEMA3C STAT4 SYTL1

Column: 41598_2025_25463_MOESM5_ESM.xlsx-Table_S5_PanImmune_GeneSet-Unnamed_393
Genes (7): ANXA10 ANXA6 APOBEC3C FGR SEMA3D STAT5A TG

Column: 41598_2025_25463_MOESM5_ESM.xlsx-Table_S5_PanImmune_GeneSet-Unnamed_394
Genes (7): DDX17 FGL2 IL22 SEMA3E SFRP2 STK10 TGFA

Column: 41598_2025_25463_MOESM5_ESM.xlsx-Table_S5_PanImmune_GeneSet-Unnamed_395
Genes (7): FGD4 MROH2A PTGS2 SEMA3F SYK TGFB1 VTN

Column: 41598_2025_25463_MOESM5_ESM.xlsx-Table_S5_PanImmune_GeneSet-Unnamed_396
Genes (7): FCHO2 GPX2 HTR1A SEMA3G TAP1 TGFB2 VIM

Column: 41598_2025_25463_MOESM5_ESM.xlsx-Table_S5_PanImmune_GeneSet-Unnamed_397
Genes (6): COL9A1 FCGR3A SEMA4A TAP2 TGFB3 VCAM1

Column: 41598_2025_25463_MOESM5_ESM.xlsx-Table_S5_PanImmune_GeneSet-Unnamed_398
Genes (7): CD40LG FCGR2B PHGR1 PRDX1 SEMA4B TBXA2R THPO

Column: 41598_2025_25463_MOESM5_ESM.xlsx-Table_S5_PanImmune_GeneSet-Unnamed_399
Genes (7): CD14 FCGR2A GFAP LPA SEMA4C TCF7 TNC

Column: 41598_2025_25463_MOESM5_ESM.xlsx-Table_S5_PanImmune_GeneSet-Unnamed_400
Genes (7): CD8A CLCA4 FCGR1A GBP2 SEMA4D TCN2 TNF

Column: 41598_2025_25463_MOESM5_ESM.xlsx-Table_S5_PanImmune_GeneSet-Unnamed_401
Genes (7): ALB CD4 FCER1G SEMA4F SPOCK3 TNFRSF11B TRA

Column: 41598_2025_25463_MOESM5_ESM.xlsx-Table_S5_PanImmune_GeneSet-Unnamed_402
Genes (7): DYNLT3 FBL MASP1 SEMA4G SFRP4 SLC29A3 TNFSF10

Column: 41598_2025_25463_MOESM5_ESM.xlsx-Table_S5_PanImmune_GeneSet-Unnamed_403
Genes (7): CYRIB MYT1 OAS1 PROC SEMA5A TGFB1I1 TNFSF11

Column: 41598_2025_25463_MOESM5_ESM.xlsx-Table_S5_PanImmune_GeneSet-Unnamed_404
Genes (7): AGER CRTAC1 MAP2K2 NIBAN1 SEMA5B THBS1 TNFSF12

Column: 41598_2025_25463_MOESM5_ESM.xlsx-Table_S5_PanImmune_GeneSet-Unnamed_405
Genes (7): FAM111A MAP2K1 SEMA6A TFF1 THBS2 TNFSF13 UNC93B1

Column: 41598_2025_25463_MOESM5_ESM.xlsx-Table_S5_PanImmune_GeneSet-Unnamed_406
Genes (7): FAM107B HMGCS2 HRG SEMA6B TIAM1 TNFSF13B TNFSF4

Column: 41598_2025_25463_MOESM5_ESM.xlsx-Table_S5_PanImmune_GeneSet-Unnamed_407
Genes (7): FABP3 NDRG1 NOS1 SEMA6C SNTG1 TIMP3 TNFSF14

Column: 41598_2025_25463_MOESM5_ESM.xlsx-Table_S5_PanImmune_GeneSet-Unnamed_408
Genes (6): ACTG1 F5 IRF9 SEMA6D TJP1 TNFSF15

Column: 41598_2025_25463_MOESM5_ESM.xlsx-Table_S5_PanImmune_GeneSet-Unnamed_409
Genes (6): ACTA1 F13A1 SEMA7A TLR1 TNFSF18 TRIM22

Column: 41598_2025_25463_MOESM5_ESM.xlsx-Table_S5_PanImmune_GeneSet-Unnamed_410
Genes (6): ACO1 EXT1 LANCL1 SLIT1 TLR2 TNFSF4

Column: 41598_2025_25463_MOESM5_ESM.xlsx-Table_S5_PanImmune_GeneSet-Unnamed_411
Genes (6): EVI2B PPP4C SERPINA3 SLIT2 TNF TNFSF8

Column: 41598_2025_25463_MOESM5_ESM.xlsx-Table_S5_PanImmune_GeneSet-Unnamed_412
Genes (6): CCL15 EVI2A HMOX1 SLURP1 TNFSF9 TNNC2

Column: 41598_2025_25463_MOESM5_ESM.xlsx-Table_S5_PanImmune_GeneSet-Unnamed_413
Genes (6): CCL14 ETV5 HMGB1 SPP1 TNFAIP3 TOR2A

Column: 41598_2025_25463_MOESM5_ESM.xlsx-Table_S5_PanImmune_GeneSet-Unnamed_414
Genes (6): CCL16 ETV2 HLA-B SST TNFRSF1B TRH

Column: 41598_2025_25463_MOESM5_ESM.xlsx-Table_S5_PanImmune_GeneSet-Unnamed_415
Genes (6): CCL19 EPS8 RNASE7 STC1 TPM1 TSHB

Column: 41598_2025_25463_MOESM5_ESM.xlsx-Table_S5_PanImmune_GeneSet-Unnamed_416
Genes (6): ABCC4 CCL18 ENTPD1 STC2 TPMT TSLP

Column: 41598_2025_25463_MOESM5_ESM.xlsx-Table_S5_PanImmune_GeneSet-Unnamed_417
Genes (6): CCL17 ENPP7 HGF NR2C2 TAC1 TXLNA

Column: 41598_2025_25463_MOESM5_ESM.xlsx-Table_S5_PanImmune_GeneSet-Unnamed_418
Genes (6): CCL26 CRIPTO ENPP4 HDAC1 TRAF1 TYMP

Column: 41598_2025_25463_MOESM5_ESM.xlsx-Table_S5_PanImmune_GeneSet-Unnamed_419
Genes (6): CCL22 CRIPTO3 EMB IFNLR1 PHLDA2 UCN

Column: 41598_2025_25463_MOESM5_ESM.xlsx-Table_S5_PanImmune_GeneSet-Unnamed_420
Genes (6): CCR3 ELMO1 PLSCR1 TG TTC3 UCN2

Column: 41598_2025_25463_MOESM5_ESM.xlsx-Table_S5_PanImmune_GeneSet-Unnamed_421
Genes (6): B2M CCL4L2 EIF4A1 TGFA TYROBP UCN3

Column: 41598_2025_25463_MOESM5_ESM.xlsx-Table_S5_PanImmune_GeneSet-Unnamed_422
Genes (6): BACH2 CCR7 ECHS1 TGFB1 UBA7 UTS2

Column: 41598_2025_25463_MOESM5_ESM.xlsx-Table_S5_PanImmune_GeneSet-Unnamed_423
Genes (6): CCL27 DUSP6 TANK TGFB2 VAV1 VEGFA

Column: 41598_2025_25463_MOESM5_ESM.xlsx-Table_S5_PanImmune_GeneSet-Unnamed_424
Genes (6): CCR8 DSC2 PIK3CG TGFB3 VCAM1 VEGFB

Column: 41598_2025_25463_MOESM5_ESM.xlsx-Table_S5_PanImmune_GeneSet-Unnamed_425
Genes (6): ARRB1 CCL2 DRAM2 THPO VCL VEGFC

Column: 41598_2025_25463_MOESM5_ESM.xlsx-Table_S5_PanImmune_GeneSet-Unnamed_426
Genes (6): CCL21 DPYSL2 RSAD2 TNC VEGFA VGF

Column: 41598_2025_25463_MOESM5_ESM.xlsx-Table_S5_PanImmune_GeneSet-Unnamed_427
Genes (6): CCL7 DOCK4 STAB2 TNF VIP VLDLR

Column: 41598_2025_25463_MOESM5_ESM.xlsx-Table_S5_PanImmune_GeneSet-Unnamed_428
Genes (6): CCL3 DOCK2 TBK1 TNFRSF11B WARS1 XCL1

Column: 41598_2025_25463_MOESM5_ESM.xlsx-Table_S5_PanImmune_GeneSet-Unnamed_429
Genes (6): CCL11 DOCK11 PDYN TNFSF10 WAS XCL2

Column: 41598_2025_25463_MOESM5_ESM.xlsx-Table_S5_PanImmune_GeneSet-Unnamed_430
Genes (5): CCR5 DOCK10 PDGFRB TNFSF11 WIPF1

Column: 41598_2025_25463_MOESM5_ESM.xlsx-Table_S5_PanImmune_GeneSet-Unnamed_431
Genes (5): CCL23 DMP1 LAT2 PDCD1 TNFSF12

Column: 41598_2025_25463_MOESM5_ESM.xlsx-Table_S5_PanImmune_GeneSet-Unnamed_432
Genes (5): CCL25 DISP1 PCSK2 TNFSF13 XPNPEP2

Column: 41598_2025_25463_MOESM5_ESM.xlsx-Table_S5_PanImmune_GeneSet-Unnamed_433
Genes (5): CCL3L3 DISC1 PCSK1 TNFSF13B ZAP70

Column: 41598_2025_25463_MOESM5_ESM.xlsx-Table_S5_PanImmune_GeneSet-Unnamed_434
Genes (5): ARG2 CCR1 SLC49A4 TNFSF14 TRIM25

Column: 41598_2025_25463_MOESM5_ESM.xlsx-Table_S5_PanImmune_GeneSet-Unnamed_435
Genes (5): AQP9 CCL24 DENND4B LAPTM5 TNFSF15

Column: 41598_2025_25463_MOESM5_ESM.xlsx-Table_S5_PanImmune_GeneSet-Unnamed_436
Genes (5): DEDD2 FASLG PXDN TNFSF18 XCL2

Column: 41598_2025_25463_MOESM5_ESM.xlsx-Table_S5_PanImmune_GeneSet-Unnamed_438
Genes (5): BIRC5 CXCR6 LST1 RIGI TNFSF8

Column: 41598_2025_25463_MOESM5_ESM.xlsx-Table_S5_PanImmune_GeneSet-Unnamed_439
Genes (5): ANXA6 CCR4 DCK NUP214 TNFSF9

Column: 41598_2025_25463_MOESM5_ESM.xlsx-Table_S5_PanImmune_GeneSet-Unnamed_440
Genes (5): DBNDD2 IL22 PDHX TAFA5 TOR2A

Column: 41598_2025_25463_MOESM5_ESM.xlsx-Table_S5_PanImmune_GeneSet-Unnamed_441
Genes (5): DBI TAFA3 TCL1A TRH VTN

Column: 41598_2025_25463_MOESM5_ESM.xlsx-Table_S5_PanImmune_GeneSet-Unnamed_442
Genes (5): DAPK1 ELL TAFA4 TSHB VIM

Column: 41598_2025_25463_MOESM5_ESM.xlsx-Table_S5_PanImmune_GeneSet-Unnamed_443
Genes (5): DAB2 GTPBP6 TAFA1 TSLP VCAM1

Column: 41598_2025_25463_MOESM5_ESM.xlsx-Table_S5_PanImmune_GeneSet-Unnamed_444
Genes (5): CYTIP PRDX1 TAFA2 TXLNA USP9X

Column: 41598_2025_25463_MOESM5_ESM.xlsx-Table_S5_PanImmune_GeneSet-Unnamed_445
Genes (5): CYP51A1 GFAP H2BC17 PTK2B TYMP

Column: 41598_2025_25463_MOESM5_ESM.xlsx-Table_S5_PanImmune_GeneSet-Unnamed_447
Genes (5): ALB CDH1 CYP1B1 RECK UCN2

Column: 41598_2025_25463_MOESM5_ESM.xlsx-Table_S5_PanImmune_GeneSet-Unnamed_448
Genes (5): CYBB LTBP1 SLC29A3 SOAT2 UCN3

Column: 41598_2025_25463_MOESM5_ESM.xlsx-Table_S5_PanImmune_GeneSet-Unnamed_449
Genes (5): CXCR4 DHX16 IL13 OAS1 UTS2

Column: 41598_2025_25463_MOESM5_ESM.xlsx-Table_S5_PanImmune_GeneSet-Unnamed_450
Genes (5): AGER CXCL16 GPR65 IL10 UTS2B

Column: 41598_2025_25463_MOESM5_ESM.xlsx-Table_S5_PanImmune_GeneSet-Unnamed_451
Genes (5): CX3CR1 IL2 MAP4K3 UNC93B1 VEGFA

Column: 41598_2025_25463_MOESM5_ESM.xlsx-Table_S5_PanImmune_GeneSet-Unnamed_452
Genes (5): CNTNAP1 CTSS PPARG TNFSF4 VEGFB

Column: 41598_2025_25463_MOESM5_ESM.xlsx-Table_S5_PanImmune_GeneSet-Unnamed_453
Genes (5): CTSL FGR NDST2 NOS1 VEGFC

Column: 41598_2025_25463_MOESM5_ESM.xlsx-Table_S5_PanImmune_GeneSet-Unnamed_454
Genes (5): ACTG1 CTSD KCNAB2 MIF VGF

Column: 41598_2025_25463_MOESM5_ESM.xlsx-Table_S5_PanImmune_GeneSet-Unnamed_455
Genes (5): ACTA1 CRP CTSC GAS7 VIP

Column: 41598_2025_25463_MOESM5_ESM.xlsx-Table_S5_PanImmune_GeneSet-Unnamed_456
Genes (5): ACO1 CST6 CST7 JAK2 XCL1

Column: 41598_2025_25463_MOESM5_ESM.xlsx-Table_S5_PanImmune_GeneSet-Unnamed_457
Genes (5): CAMK1 CST3 PTK2 SERPINA3 XCL2

Column: 41598_2025_25463_MOESM6_ESM.xlsx-Table_S6_IM_gene_risk_score_cor-Supplementary_Table_6_Results_of_immunomodulatory_gene_analysis
Genes (73): ADORA2A ARG1 BTLA BTN3A1 BTN3A2 CD27 CD274 CD276 CD28 CD40 CD40LG CD70 CD80 CTLA4 CX3CL1 CXCL10 CXCL9 EDNRB ENTPD1 GZMA HAVCR2 HLA-A HLA-B HLA-C HLA-DPA1 HLA-DPB1 HLA-DQA1 HLA-DQA2 HLA-DQB1 HLA-DQB2 HLA-DRA HLA-DRB1 HLA-DRB5 HMGB1 ICAM1 ICOS ICOSLG IDO1 IFNA1 IFNA2 IFNG IL10 IL12A IL13 IL1A IL1B IL2 IL2RA IL4 ITGB2 KIR2DL1 KIR2DL3 LAG3 MICA MICB PDCD1 PDCD1LG2 PRF1 SELP SLAMF7 TGFB1 TIGIT TLR4 TNF TNFRSF14 TNFRSF18 TNFRSF4 TNFRSF9 TNFSF4 TNFSF9 VEGFA VEGFB VTCN1
